Source: Rummagene, which extracts columns of genes from supplementary tables. Genes are given as human symbols even where the study used another organism, and not in the table's order.

Genes (12): UGT1A1, UGT1A10, UGT1A3, UGT1A4, UGT1A6, UGT1A7, UGT1A8, UGT1A9, UGT2B15, UGT2B17, UGT2B4, UGT2B7
Column: ECAM2012-395912.nxml--IC
Caption: As shown as **Table 1**  The IC50 values for the inhibition of icariin and its intestinal metabolites on UGT activitiesaUGT1A1UGT1A3UGT1A4UGT1A6UGT1A7UGT1A8UGT1A9UGT1A10UGT2B4UGT2B7UGT2B15UGT2B17

Paper: PMC3479967
